Paper: PMC8755828
Source: Rummagene, which extracts columns of genes from supplementary tables. Genes are given as human symbols even where the study used another organism, and not in the table's order.

Column: 41419_2022_4502_MOESM1_ESM.docx-1-gene_name
Caption: decreased proliferation of parental cells, being more pronounced upon IZI50 treatment (Fig. 2B, Fig. **S1**)  Supplemental Material
Genes (15): APP, CLTC, EP300, FN1, HDAC4, IQGAP1, ITGAV, MET, PML, PRKDC, RARA, RB1, SIRT1, SIRT7, TRAF6

Column: 41419_2022_4502_MOESM1_ESM.docx-3-gene_name
Caption: decreased proliferation of parental cells, being more pronounced upon IZI50 treatment (Fig. 2B, Fig. **S1**)  Supplemental Material
Genes (62): ABCC4, ABLIM1, AKT3, APP, ARHGAP26, ASAP1, ATG7, ATP7A, CASP6, CAT, CDC14B, COL13A1, COL6A1, CPD, CPS1, CRK, CRKL, DNAJC6, DUSP10, DUSP6, EP300, ESRRA, EYA4, FADS1, FN1, GIT1, GNAS, GPX1, HBEGF, HSD17B12, HSD17B4, ICAM1, IQGAP1, IRF1, ITGA3, ITGA4, ITGA6, ITGAV, LAMA4, LAMB1, LAMC1, LIMS1, MAP3K5, MET, MT2A, NEO1, NF1, PDE4B, PPCDC, PPP1CB, PRKDC, PTPN4, PTPRM, PTRH2, RARA, RASA1, RB1, REPIN1, RNF34, SIRT1, SLC23A2, SMOX
